Source: Rummagene, which extracts columns of genes from supplementary tables. Genes are given as human symbols even where the study used another organism, and not in the table's order.

Genes (10): ATP5PF, F10, F11, F12, F2, F3, F5, F7, F8, F9
Column: materials-18-04608.nxml-Table_A1-Samples; materials-18-04608.nxml-Table_A2-Water_Absorption; materials-18-04608.nxml-Table_1-Formulation; materials-18-04608.nxml-Table_3-Formulation; materials-18-04608.nxml-Table_4-Sample; and 2 more

Paper: PMC12525713
